Paper: PMC2736804
Gene lists read by software from the paper's tables and supplementary files (Rummagene). Names were converted to human gene symbols, whatever the organism studied; row order is not kept.

Column: v1.xml-Table_1-Microarray_vs_SYBR_Green
Genes (48): ABCA1, ABCA10, ABCA12, ABCA13, ABCA2, ABCA3, ABCA4, ABCA5, ABCA6, ABCA7, ABCA8, ABCA9, ABCB1, ABCB10, ABCB11, ABCB4, ABCB5, ABCB6, ABCB7, ABCB8, ABCB9, ABCC1, ABCC10, ABCC11, ABCC12, ABCC2, ABCC3, ABCC4, ABCC5, ABCC6, ABCC8, ABCC9, ABCD1, ABCD2, ABCD3, ABCD4, ABCE1, ABCF1, ABCF2, ABCF3, ABCG1, ABCG2, ABCG4, ABCG5, ABCG8, CFTR, TAP1, TAP2
